Source: Rummagene, which extracts columns of genes from supplementary tables. Genes are given as human symbols even where the study used another organism, and not in the table's order.

Genes (33): CFAP20 PHLDA2 ZNRF2 ACTB RPL30 GOLPH3 ETS1 RRP7A MIER1 KLF7 PEX26 GM2A HIGD1A MIMS2 BID UQCRFS1 P2RY1 CNEP1R1 RWDD1 TBXA2R SOX2 AKR7A2 MRPL17 TMEM59 HSD17B12 PYCARD EI24 LRRC40 NME2 FRK EDN1 CRIPT PARP15
Column: tcr-13-09-4800.nxml-Table_1-Target_ensemble; tcr-13-09-4800.nxml-Table_1-Target_symbol

Paper: PMC11483453
